Gene lists read by software from the paper's tables and supplementary files (Rummagene). Names were converted to human gene symbols, whatever the organism studied; row order is not kept.

Genes (1213): AATF ABCA2 ABCB9 ABCC1 ABL1 ABL2 ACAA2 ACACA ACER2 ACKR3 ACO1 ACP2 ACP5 ACSF2 ACSL1 ACSL3 ACSL4 ACSL5 ACSL6 ACVR1 ACVR1B ADGRE2 ADORA1 ADPRS ADRA1A ADRB2 AEN AGA AGT AGTR2 AIFM1 AIFM2 AIM2 AIRE AKR1C1 AKR1C2 AKR1C3 AKT1 ALOX12 ALOX15 ALOX5 AMBRA1 ANXA6 AP1B1 AP1G1 AP1M1 AP1M2 AP1S1 AP1S2 AP1S3 AP3B1 AP3B2 AP3D1 AP3M1 AP3M2 AP3S1 AP3S2 AP4B1 AP4E1 AP4M1 AP4S1 APAF1 APPL1 AR ARF1 ARHGEF2 ARL6IP5 ARL8B ARMC10 ARRB2 ARSA ARSB ARSG ASAH1 ASAH2 ATF3 ATF4 ATF6 ATG101 ATG13 ATG14 ATG2A ATG2B ATG5 ATG7 ATM ATP10B ATP13A2 ATP2A1 ATP2A3 ATP5IF1 ATP5MC3 ATP6AP1 ATP6V0A1 ATP6V0A2 ATP6V0A4 ATP6V0B ATP6V0C ATP6V0D1 ATP6V0D2 ATP6V0E1 ATP6V0E2 ATP6V1A ATP6V1B1 ATP6V1B2 ATP6V1C1 ATP6V1C2 ATP6V1D ATP6V1E1 ATP6V1E2 ATP6V1G1 ATP6V1G2 ATP6V1H ATP7A ATP7B AUP1 AVP BACH1 BAD BAG3 BAG5 BAG6 BAK1 BAX BBC3 BCAP31 BCL10 BCL2 BCL2A1 BCL2L1 BCL2L10 BCL2L11 BCL2L12 BCL2L14 BCL2L2 BCL3 BCLAF1 BDKRB2 BDNF BECN1 BID BIK BIRC2 BIRC3 BIRC6 BLK BLOC1S1 BLOC1S2 BMF BMP4 BMP5 BMPR1B BNIP3 BNIP3L BOK BORCS5 BORCS6 BRCA1 BRCA2 BRSK2 BTK C9orf72 CA9 CAAP1 CALCOCO2 CAMK2B CAMKK2 CAMP CAPN1 CAPN2 CAPNS1 CARS1 CASP1 CASP10 CASP12 CASP2 CASP3 CASP4 CASP5 CASP6 CASP8 CASP8AP2 CASP9 CAV1 CBL CBS CCAR2 CCK CD14 CD164 CD24 CD27 CD28 CD300A CD38 CD3E CD44 CD5 CD63 CD68 CD70 CD74 CD84 CDC37 CDC42 CDH1 CDIP1 CDK5 CDK5R1 CDKN1A CDKN2A CDKN2D CEBPB CFLAR CHAC1 CHCHD10 CHEK2 CHGA CHMP1A CHMP2A CHMP2B CHMP3 CHMP4A CHMP4B CHMP4C CHMP5 CHMP6 CHMP7 CHUK CIB1 CIDEB CISD1 CISD2 CLEC16A CLN3 CLN5 CLNK CLTA CLTB CLTC CLTCL1 CLU COA8 COL2A1 CP CPLX2 CPTP CRADD CREB3 CREB3L1 CRH CRIP1 CRYAB CS CSF2 CSNK2A1 CSNK2A2 CTH CTNNA1 CTNS CTSA CTSB CTSC CTSD CTSE CTSF CTSG CTSH CTSK CTSL CTSO CTSS CTSV CTSW CTSZ CTTN CUL1 CUL2 CUL3 CUL4A CUL5 CX3CL1 CX3CR1 CXCL12 CYBB CYCS CYLD CYP1B1 DAB2IP DAP DAP3 DAPK1 DAPK2 DAPK3 DAPL1 DAXX DBH DCC DCN DDIAS DDIT3 DDIT4 DDRGK1 DDX3X DDX47 DDX5 DEDD DEDD2 DEF8 DELE1 DEPDC5 DEPP1 DEPTOR DHRSX DIABLO DIDO1 DLAT DLD DNAJA1 DNAJC10 DNASE2 DNASE2B DNM1L DPF2 DPP4 DRAM1 DRAM2 DYRK2 E2F1 E2F2 EDA2R EEF1A1 EEF1A2 EIF2AK2 EIF2AK3 EIF2AK4 EIF4G1 EIF4G2 ELANE ELAPOR1 ELL3 EMC2 ENO1 ENTPD4 EP300 EPHA2 EPM2A EPO ERBB3 ERCC4 ERCC6 ERN1 ERN2 ERO1A ERP29 EXOC1 EXOC4 EXOC7 EXOC8 EYA1 EYA2 EYA3 EYA4 FADD FADS2 FAF1 FAIM FAIM2 FAM162A FANCD2 FAS FASLG FASTK FBH1 FBXL2 FBXO7 FBXW7 FDFT1 FDX1 FEM1B FER FERRY3 FES FEZ1 FEZ2 FGA FGB FGF10 FGFR1 FGFR3 FGG FGR FHIT FIGNL1 FIS1 FLCN FNIP2 FOXF1 FOXK1 FOXK2 FOXO1 FOXO3 FSTL1 FTH1 FTL FTMT FUCA1 FXN FYCO1 FYN FZD5 FZD9 G0S2 G6PD GAA GAB2 GABARAP GALC GALNS GAPDH GATA1 GATA2 GATA4 GBA1 GCC2 GCLC GCLM GCSH GDNF GFAP GFRAL GGA1 GGA2 GGA3 GGCT GHITM GLA GLB1 GLS GLS2 GLUD1 GLUD2 GM2A GNAI2 GNAI3 GNPTAB GNPTG GNS GOLGA2 GOT1 GPER1 GPR137 GPR137B GPSM1 GPX1 GPX4 GRINA GSDMA GSDMB GSDMC GSDMD GSDME GSK3A GSK3B GSKIP GSS GSTP1 GUSB GZMB HAX1 HDAC1 HDAC6 HERC1 HERPUD1 HEXA HEXB HGF HGS HGSNAT HIC1 HIF1A HINT1 HIP1 HIP1R HIPK1 HIPK2 HMGB1 HMGB2 HMGCR HMOX1 HNRNPK HPS6 HRAS HRK HSBP1 HSP90AA1 HSPA1A HSPA1B HSPA8 HSPB1 HSPB8 HTR2B HTRA2 HTT HUWE1 HYAL1 HYAL2 HYOU1 ICAM1 IDS IDUA IFI16 IFI27 IFI27L1 IFI27L2 IFI6 IFNAR1 IFNAR2 IFNB1 IFNG IFNGR1 IFNGR2 IGF1 IGF2R IKBKB IKBKE IKBKG IL10 IL10RA IL12A IL13 IL13RA2 IL18 IL19 IL1A IL1B IL2 IL20RA IL33 IL4 IL4R IL6 IL6R IL7 INCA1 ING2 ING5 INHBA INHBB INS IREB2 IRF1 IRF2 IRF9 IRGM ITGA6 ITGAM ITGAV ITM2C ITPR1 ITPRIP IVNS1ABP JAK1 JAK2 JAK3 JMY JUN KAT5 KAT8 KDM1A KDM4A KDR KEAP1 KIF1B KIF25 KIT KITLG KLHL22 KLHL3 KRT18 KRT8 KXD1 LACRT LAMP1 LAMP2 LAMP3 LAMTOR1 LAMTOR2 LAMTOR3 LAMTOR4 LAMTOR5 LAPTM4A LAPTM4B LAPTM5 LARP1 LAT LAT2 LCK LEP LEPR LGALS12 LGALS3 LGALS8 LGALS9 LGMN LIAS LIPA LIPT1 LPCAT3 LRRK2 LRSAM1 LTBR LY96 LYN LZTS1 M6PR MADD MAEL MAGEA3 MAN2B1 MANBA MAP1LC3A MAP1LC3B MAP1LC3C MAP2K5 MAP3K5 MAP3K7 MAP6 MAPK15 MAPK3 MAPK7 MAPK8 MAPK8IP1 MAPK8IP2 MAPK9 MAPT MARCHF7 MAZ MCL1 MCOLN1 MDM2 MEFV MELK MET MFF MFN2 MFSD8 MIA MID2 MIF MILR1 MKNK2 MLH1 MLKL MLLT11 MLST8 MMP1 MMP9 MNT MOAP1 MPO MPV17L MRGPRX2 MSH2 MSH6 MSX1 MT1G MT3 MTCL1 MTCL2 MTCL3 MTDH MTF1 MTM1 MTMR3 MTMR4 MTMR8 MTMR9 MTOR MUC1 MUL1 MYBBP1A MYH14 MYH9 NACC2 NAGA NAGLU NAGPA NANOS3 NAPSA NBN NCK1 NCK2 NCOA4 NDEL1 NDUFA13 NDUFS3 NEDD4 NEU1 NFATC4 NFE2L2 NFKB1 NFS1 NGF NGFR NHERF1 NKX3-1 NLE1 NLRC4 NLRP1 NLRP2 NLRP3 NLRP6 NLRP7 NME5 NMT1 NOC2L NOD1 NOD2 NOG NOL3 NONO NOS3 NOX1 NPC1 NPC2 NPRL2 NQO1 NR4A2 NR4A3 NRBP2 NUPR1 OGG1 OPA1 OPTN ORMDL3 OSBPL7 OTUB1 P2RX4 P2RX7 P4HB PADI4 PAFAH1B2 PAK2 PAK5 PARK7 PARP1 PARP2 PAWR PCBP1 PCBP2 PCGF2 PDCD10 PDCD5 PDCD6 PDHA1 PDHB PDIA3 PDK1 PDK2 PDPK1 PDX1 PEA15 PEBP1 PELI3 PERP PF4 PGAM5 PGD PHB2 PHF23 PHIP PHKG2 PHLDA3 PIAS4 PIDD1 PIH1D1 PIK3C2A PIK3C3 PIK3CA PIK3CB PIK3CD PIK3CG PIK3R1 PIK3R2 PIM2 PINK1 PIP4K2A PIP4K2B PIP4K2C PIP4P1 PJVK PLA2G15 PLA2G3 PLA2G4A PLAGL2 PLAUR PLCG1 PLEKHF1 PLEKHM1 PLEKHM2 PLK2 PLK3 PLSCR3 PMAIP1 PML POLB POLDIP2 POU4F1 POU4F2 PPARD PPIA PPID PPIF PPM1F PPP1CA PPP1R13B PPP1R15A PPP2R1B PPP3CC PPP3R1 PPT1 PPT2 PRDX2 PRELID1 PRKAA1 PRKAA2 PRKAB1 PRKAB2 PRKACA PRKAG1 PRKAG2 PRKAG3 PRKCA PRKCD PRKD1 PRKDC PRKN PRKRA PRNP PRODH PROM2 PSAP PSAPL1 PSEN1 PSMD10 PSME3 PTEN PTGDR PTGDS PTGIS PTGS2 PTH PTPMT1 PTPN1 PTPN2 PTPN22 PTPRC PTTG1IP PYCARD QARS1 QSOX1 RAB34 RAB39B RAB3A RAB3GAP1 RAB3GAP2 RAB7A RAB8A RAC2 RACK1 RAF1 RALB RASIP1 RB1 RB1CC1 RBCK1 RELA RET RETREG1 RETREG3 RFFL RHEB RHOA RHOT1 RHOT2 RIPK1 RIPK2 RIPK3 RMC1 RNF146 RNF152 RNF183 RNF186 RNF31 RNF34 RNF41 RNF5 ROCK1 RPL11 RPL26 RPL8 RPS27L RPS3 RPS6KB1 RPS7 RPTOR RRAGA RRAGB RRAGC RRAGD RRP8 RTKN2 RTL10 RUBCN RUBCNL RUFY4 S100A13 S100A8 S100A9 SAT1 SAT2 SCAF11 SCARB2 SCFD1 SCG2 SCN2A SCOC SCRT2 SEC22B SELENOK SELENOS SENP1 SEPTIN4 SERINC3 SERPINE1 SESN1 SESN2 SESN3 SFN SFPQ SFRP1 SFRP2 SGMS1 SGPL1 SGPP1 SGSH SH3BP4 SH3GLB1 SH3RF1 SHARPIN SHH SHISA5 SIAH1 SIAH2 SIRT1 SIRT2 SIVA1 SKIL SLC11A1 SLC11A2 SLC17A5 SLC1A5 SLC25A5 SLC31A1 SLC35F6 SLC38A9 SLC39A14 SLC39A8 SLC3A2 SLC40A1 SLC7A11 SLC8A1 SMAD3 SMCR8 SMG1 SMPD1 SNAI1 SNAI2 SNAP23 SNAPIN SNCA SNRNP70 SNW1 SNX16 SNX32 SNX4 SNX5 SNX6 SOD1 SOD2 SORL1 SORT1 SP100 SPAG9 SPATA2 SPHK2 SPTLC1 SPTLC2 SQLE SQSTM1 SRC SREBF1 SREBF2 SRPX SST SSTR3 STAT1 STAT2 STAT3 STAT4 STAT5A STAT5B STAT6 STBD1 STEAP3 STING1 STK11 STK24 STK25 STK3 STK4 STRADB STUB1 STX4 STXBP1 STXBP2 STYXL1 SUMF1 SUPT5H SVIP SYK SYNPO2 SYTL4 SYVN1 TAB2 TAB3 TAF9 TAF9B TBC1D14 TBC1D25 TBK1 TCF7L2 TCIRG1 TERT TEX264 TF TFDP1 TFDP2 TFEB TFPT TFRC TGFB1 TGFB2 TGFBR1 THBS1 TICAM1 TICAM2 TIGAR TIMM50 TIMP3 TIRAP TLK2 TLR3 TLR4 TM2D1 TMBIM1 TMBIM6 TMC8 TMEM102 TMEM106B TMEM109 TMEM117 TMEM14A TMEM150A TMEM150B TMEM150C TMEM161A TMEM39A TMEM39B TMEM59 TNF TNFAIP3 TNFRSF10A TNFRSF10B TNFRSF10C TNFRSF12A TNFRSF1A TNFRSF1B TNFRSF25 TNFSF10 TNFSF12 TOMM7 TOPORS TP53 TP53BP2 TP53INP1 TP53INP2 TP63 TP73 TPCN1 TPCN2 TPD52L1 TPP1 TPT1 TRADD TRAF1 TRAF2 TRAF5 TRAF7 TRAP1 TREM2 TRIAP1 TRIB3 TRIM13 TRIM14 TRIM21 TRIM22 TRIM27 TRIM32 TRIM34 TRIM38 TRIM39 TRIM5 TRIM6 TRIM65 TRIM68 TRIM8 TRIML1 TRIML2 TRPM7 TSC1 TSC2 TSLIG3A TSPO TXNDC12 TYK2 TYROBP UACA UBA5 UBB UBE2K UBE4B UBQLN1 UBQLN2 UBQLN4 UCHL1 UFC1 UFL1 UFM1 ULK1 UMOD UNC13D UNC5B URI1 USP10 USP13 USP21 USP28 USP30 USP33 USP36 USP47 UVRAG VAMP7 VAMP8 VDAC1 VDAC2 VDAC3 VNN1 VPS13C VPS13D VPS26A VPS26B VPS33A VPS33B VPS35 VPS4A WAC WASHC1 WDFY3 WDR24 WDR35 WDR41 WDR6 WDR81 WIPI2 WNT4 WWOX XBP1 XIAP YAP1 YBX3 YWHAB YWHAE YWHAG YWHAH YWHAQ YWHAZ ZBP1 ZC3H12A ZC3HC1 ZDHHC3 ZEB1 ZFYVE16 ZKSCAN3 ZMPSTE24 ZMYND11 ZNF205 ZNF385A ZNF385B ZNF622 ZSWIM2
Column: JCMM-28-e18168-s002.xlsx-S1-Programmed_Cell_Death

Paper: PMC10945081
